Source: Rummagene, which extracts columns of genes from supplementary tables. Genes are given as human symbols even where the study used another organism, and not in the table's order.

Genes (13): ESR1 MMP8 TNF CA1 CA2 MMP13 CDKN1A CYP1B1 CYP19A1 MMP1 HSD17B1 ESR2 SHBG
Column: ECAM2021-6421122.nxml--Gene
Caption: affinity and hydrogen bond information of naringin with each target protein are shown in **Table 4**  Molecular interactions of core targets and naringinESR1CASP3ACETNFPPARGSERPINE1CYP19A1MMP1

Genes (13): CASP8 SERPINE1 ALDH2 PPARG CASP7 ACE MMP2 DHFR IGFBP3 CASP3 RXRA TYMS CASP2
Column: ECAM2021-6421122.nxml--Gene_1
Caption: affinity and hydrogen bond information of naringin with each target protein are shown in **Table 4**  Molecular interactions of core targets and naringinESR1CASP3ACETNFPPARGSERPINE1CYP19A1MMP1

Genes (11): CYP19A1 IGFBP3 ACE MMP2 SERPINE1 CASP3 ESR1 PPARG MMP1 TNF CDKN1A
Column: ECAM2021-6421122.nxml--Core_targets
Caption: affinity and hydrogen bond information of naringin with each target protein are shown in **Table 4**  Molecular interactions of core targets and naringinESR1CASP3ACETNFPPARGSERPINE1CYP19A1MMP1

Genes (8): ACE SERPINE1 TNF ESR1 CASP3 MMP1 CYP19A1 PPARG
Column: ECAM2021-6421122.nxml--Target; 6421122.f1.docx-2-Gene
Caption: affinity and hydrogen bond information of naringin with each target protein are shown in **Table 4**  Molecular interactions of core targets and naringinESR1CASP3ACETNFPPARGSERPINE1CYP19A1MMP1

Genes (35): CYP19A1 CBR1 RAF1 TAS2R31 SHBG CA12 SLC5A4 SLC28A3 MMP8 ABCG2 SLC5A1 CA1 MAOB MMP13 HSD17B1 ADORA3 TYR RASGRF2 EPHX2 ADORA2A SLC5A2 CDKN1A TOP2A MMP12 TNF ABCC1 MMP7 IMPDH1 PTGS1 ADORA1 CA14 CA2 CYP1B1 MMP1 SRD5A1
Column: 6421122.f1.docx-1-Gene_symbol
Caption: Supplementary Table S1: the structure of naringin. Supplementary Table S2: targets of naringin. Supplementary Table S3: target protein information and original ligand docking results  Click here for additional data file

Genes (35): CA5B CA3 CHIA PARP1 LCK PTPN1 CA7 PTPN2 CA13 ESR2 ALDH2 CA5A CASP3 LARS1 BTK ESR1 PYGL ABL1 GAA TDP1 LGALS1 VARS1 CA4 ACE FHIT EIF4A1 AMY2A EDNRA ABCB1 AKR1B1 ADORA2B SLC29A1 EPHA2 MAP3K9 CA6
Column: 6421122.f1.docx-1-Gene_symbol_1

Genes (35): CES2 FOLH1 GRM5 CASP2 LGALS7 ECE1 IRAK4 HCAR2 CASP7 TACR2 HRAS LGALS4 POLB GRM2 SLC28A2 TYMS CASP8 CDK1 MME PPARG KLK1 NEU4 SERPINE1 CASP6 KLK2 PLA2G1B CES1 CHEK1 IGFBP3 MMP2 CASP1 DHFR PDE5A RXRA SLC10A2
Column: 6421122.f1.docx-1-Gene_symbol_2

Paper: PMC8476256
